Source: Rummagene, which extracts columns of genes from supplementary tables. Genes are given as human symbols even where the study used another organism, and not in the table's order.

Genes (29): ALCAM, BCAT1, CBLN3, CD163, CD4, CSF1R, CXCR4, DKK2, EOMES, FOXG1, FSTL5, GABRA5, GLI1, HHIP, IMPG2, MMD, MPP3, MYC, NPR3, OTX2, PDGFRA, PDLIM3, PID1, PPP1R17, PYGL, SFRP1, SLC6A5, TNC, WIF1
Column: v1.xml-Table_2-Gene_Symbols

Paper: PMC7654723
